Paper: PMC9960857
Gene lists read by software from the paper's tables and supplementary files (Rummagene). Names were converted to human gene symbols, whatever the organism studied; row order is not kept.

Column: viruses-15-00391.nxml--Gene
Caption: using the OLIGO 7 primer analysis software (Molecular Biology Insights Inc., Cascade, CO, USA) (**Table 1**)  Real-time quantitative PCR primers used in this studyGAPDHNADPHHO-1GCLMGCLCGPX2SLC7A11Nrf2SQSTM1KEAP1
Genes (9): DECR1, GAPDH, GCLC, GCLM, GPX2, HMOX1, KEAP1, SLC7A11, SQSTM1
